Gene lists read by software from the paper's tables and supplementary files (Rummagene). Names were converted to human gene symbols, whatever the organism studied; row order is not kept.

Genes (7): DAOA, GALNT10, GLI3, MED12L, RALA, RBFOX1, SAMD12
Column: v1.xml-Table_2-Gene

Paper: PMC4441583
